Paper: PMC10997818
Gene lists read by software from the paper's tables and supplementary files (Rummagene). Names were converted to human gene symbols, whatever the organism studied; row order is not kept.

Column: JCLA-38-e25026.nxml-TABLE_3-Gene
Genes (5): LIPC, ESR1, OLR1, VDR, CETP
